Paper: PMC9403566
Source: Rummagene, which extracts columns of genes from supplementary tables. Genes are given as human symbols even where the study used another organism, and not in the table's order.

Column: mmc2.xlsx-C4-2-Gene_names
Caption: Multimedia component 2
Genes (84): WRNIP1, IGLL5, EXOSC2, RBBP8NL, CHTOP, PGK1, CHDH, GTF2I, NAA50, RABGAP1, FARSA, CAD, PHKB, LDHA, YWHAZ, HSP90AA1, PTGES3, TBL1XR1, MLH1, CTSD, MADD, UTRN, SSBP1, PLIN4, SURF6, SNRPD2, AR, ACAT1, NUP155, SNU13, SYAP1, HADHA, ELOVL5, PSMC1, CACYBP, RCN2, EXOC5, SYNRG, UPF1, C1QBP, MAT2A, HMGB1, UBTF, TRIM21, ARCN1, HMMR, HSP90AB1, RACK1, PPFIBP1, DKC1, LIMA1, ACTR1B, NIPSNAP2, WDR7, PHB2, STOML2, PCK2, DLD, AHCTF1, P4HB, RAVER1, TMED2, DNM1L, TSC1, TRIM32, NPM3, SNRPD1, AFTPH, EXOC1, TPM3, ARFGEF3, PDCD4, POLR2C, RCC1, VARS1, C19orf53, VAPA, CLPX, HADHB, HEATR5B, LGMN, FKBP4, TIMM8B, ACTB
